Source: Rummagene, which extracts columns of genes from supplementary tables. Genes are given as human symbols even where the study used another organism, and not in the table's order.

Genes (61): APOBEC3D, BLVRB, USP7, IFIT5, IFIT2, FECH, IFIT1B, EPB41, MX1, SLC25A39, BPGM, EPB42, CCDC6, STAT1, AHSP, ANK1, PPP1CB, ISG15, ALAS2, CDC34, GBP3, GCLC, PPOX, IFI44, IFIH1, DMTN, HERC5, SHFL, CXCL10, ID1, EIF2AK1, DHX58, OAS1, IFIT3, APOBEC3F, KPNA1, IBA57, OAS3, BST2, SLC4A1, EIF2AK2, ADARB1, AGRN, IFI44L, OAS2, PML, STAT2, RHAG, XPR1, OASL, HMBS, SPTA1, SLC2A1, RIGI, SAMHD1, CPOX, GBP1, DDX60, IL23A, IFIT1, IRF7
Column: 12931_2019_981_MOESM1_ESM.docx-0-GO_Antiviral_Defense
Caption: 687 differentially expressed genes between ARDS and ARDS-HSCT (false-discovery rate (FDR) corrected p-value < 0.0**1**  Table S1. Individual gene names from David functional clustering analysis. Table S2. Top results from DAVID Functional Annotation Clustering, excluding 2 subjects with diagnosed influenza Table S3. Number of reads per sample assignable to a virus. (DOCX 24 kb)

Genes (9): OAS3, GYPA, SPATS2L, RHAG, IFI44L, LY6E, XAF1, OAS2, USP18
Column: 12931_2019_Article_981.nxml--feature_name
Caption: corrected p-value < 0.01. In ARDS-HSCT vs. ARDS, we found 687 differentially expressed genes (5**2**)  Top 10 most differentially expressed transcripts from ARDS vs ARDS-HSCTENSG00000137959ENSG00000111331ENSG00000196141ENSG00000160932ENSG00000184979ENSG00000111335ENSG00000132530ENSG00000170180ENSG00000279296ENSG00000112077

Paper: PMC6341764
